Paper: PMC8389839
Source: Rummagene, which extracts columns of genes from supplementary tables. Genes are given as human symbols even where the study used another organism, and not in the table's order.

Column: jm1c00624.nxml--ABHD_protein
Caption: All ABHD proteins are reviewed in **Table 1**  Overview of ABHD Proteins: Main Expression Pattern in Humans and Substrates of Each Protein Are ReportedABHD1ABHD2ABHD3ABHD4ABHD5ABHD6ABHD7ABHD8ABHD9ABHD10ABHD11ABHD12ABHD12BABHD13ABHD14AABHD14BABHD15ABHD16AABHD16BABHD17AABHD17BABHD17CABHD18
Genes (23): EPHX3 ABHD4 ABHD11 ABHD12 ABHD2 ABHD14A ABHD14B ABHD16A ABHD17C ABHD13 EPHX4 ABHD5 ABHD15 ABHD16B ABHD3 ABHD18 ABHD8 ABHD12B ABHD17A ABHD17B ABHD6 ABHD1 ABHD10
